Gene lists read by software from the paper's tables and supplementary files (Rummagene). Names were converted to human gene symbols, whatever the organism studied; row order is not kept.

Genes (116): A2M A4GALT AACS AADAT AARS1 ABAT ABCA1 ABCA2 ABCC8 ABCD1 ABI2 ABL1 ABO ACAA1 ACACA ACACB ACAP1 ACAT1 ACE ACER1 ACHE ACIN1 ACLY ACO1 ACOX1 ACOX2 ACP1 ACSS1 ACTA2 ACTB ACTC1 ACTN1 ACVR1 ADA ADAM10 ADAM17 ADAR ADCY1 ADCY3 ADCYAP1R1 ADH1A ADI1 ADO AGA AGK AGL AGPS AGRN AGXT AHCY AICDA AIFM1 AIRE AK3 AKR1B1 AKR1B10 AKR1C1 AKR1C3 AKT1 ALAD ALCAM ALDH1A3 ALDH1B1 ALDH1L1 ALDH6A1 ALDOA ALG1 ALPI ALS2 AMDHD2 AMT ANPEP AOX1 AP2A1 APAF1 APC APEX1 AQP1 ARAF ARSB ASIC2 ATG12 ATP12A ATP1A1 B2M B3GALT4 B3GALT6 B3GNT6 BAX BCAT1 BET1 BHLHA15 BIRC2 BLM BMAL1 BMP2 BPNT1 BRAF C1D C3 CALM1 CCL11 CCNH CD28 CDA CEL CPEB1 DCLRE1C DNA2 DPM2 EXO1 FAU GTF2A1 HSPA5 IFNG POLR1A
Column: cas0105-0537-sd5.xls-Table_S2-A-Unnamed_1
Caption: Gene sets of the KEGG pathway, STAT3, NF-κB and PI3K/Akt

Genes (132): AANAT AARS2 AASDH ABAT ABCA10 ABCB9 ABCD2 ABL2 ABLIM1 ACAA1 ACAA2 ACACA ACACB ACADL ACADM ACAP2 ACAT2 ACE2 ACER2 ACO1 ACO2 ACOT1 ACOX3 ACP2 ACSL1 ACSS2 ACTB ACTC1 ACTG1 ACTG2 ACTN2 ACVR1B ACVR1C ACY1 ACY3 ADAM17 ADCY1 ADCY2 ADCY4 ADCY6 ADCY8 ADH1B ADIPOQ ADORA1 AGPAT1 AGXT2 AHCY AHCYL1 AICDA AIM2 AKR1B10 AKR1C2 AKR1C4 AKT1 AKT2 ALAS1 ALDH2 ALDH3A1 ALDOB ALG10 ALOX12 ALOX15 ALPL AMT AMY1A ANAPC1 AP2A2 APAF1 APC2 APEX2 APH1A AQR ASNS ATG3 ATG5 ATM ATP1A1 ATP1A2 ATP4A ATP5F1A B3GALNT1 B3GALT1 B3GAT1 B3GNT2 B4GALNT1 B4GALT1 B4GALT5 BAAT BCAT2 BDKRB1 BET1L BHLHE40 BID BIRC3 BMP4 BRAF BRCA2 BST1 C1QA CAD CADM1 CALM2 CALR CCDC6 CCL25 CD14 CD36 CD40 CD80 CDIPT CDK7 CES1 CHIA CHPT1 CHST11 CR1 CRYL1 CYP27B1 DNTT EGFR ENGASE FEN1 FOXA2 G6PD GALNS GPAA1 GRK3 GTF2A1L IMMP1L LIG1 MRPL13 POLR1B
Column: cas0105-0537-sd5.xls-Table_S2-A-Unnamed_2
Caption: Gene sets of the KEGG pathway, STAT3, NF-κB and PI3K/Akt

Genes (128): AASDHPPT ABCA12 ABCD3 ABLIM2 ACAA2 ACACB ACADL ACADM ACADS ACAP3 ACAT1 ACER3 ACO2 ACOT2 ACP2 ACP5 ACSL3 ACTB ACTC1 ACTG1 ACTN1 ACTN3 ACVR2A ADCY1 ADCY10 ADCY3 ADCY6 ADCY9 ADH1A ADH1C ADORA2A ADSL AFMID AGPAT2 AGT AHCYL1 AHCYL2 AIRE AKR1C3 AKR1D1 AKT1 AKT2 AKT3 ALAS1 ALAS2 ALDH1A3 ALDH1B1 ALDH3A2 ALDH3B1 ALDOA ALDOC ALG10B ALOX12B ALPP AMY1B ANAPC10 AP2B1 APAF1 ARAF ARRB2 ATG4A ATIC ATP1A2 ATP1A3 ATP4B ATP5F1B ATP6AP1 ATR AXIN1 AZI2 B3GALT2 B3GALT5 B3GAT2 B3GNT7 B4GALT2 BAD BDKRB2 BHLHE41 BMP5 BNIP1 BRAF C1GALT1 C1QB CA1 CACNA1A CADM3 CALM3 CANT1 CANX CARD18 CARS1 CASP1 CCL27 CCND1 CD19 CD40LG CD44 CD86 CDO1 CES2 CETN2 CHIT1 CHST12 CIRSR COASY CYBA CYP1A2 CYP51A1 DCXR DHDDS EME1 ENPP2 ETS1 FADS2 FEN1 FOXA3 FUCA1 GCLC GLB1 GPLD1 GTF2A2 IARS1 IMMP2L IMPA1 LIG1 MLH1 POLR1C RPL10
Column: cas0105-0537-sd5.xls-Table_S2-A-Unnamed_3
Caption: Gene sets of the KEGG pathway, STAT3, NF-κB and PI3K/Akt

Genes (147): AASS ABCA13 ABCD4 ABLIM3 ACAD8 ACADM ACAT1 ACAT2 ACOT4 ACOX1 ACP5 ACP6 ACSL4 ACTG1 ACTN1 ACTN2 ACTN4 ACVR2B ADCY1 ADCY2 ADCY4 ADCY8 ADCY9 ADGRB1 ADH1B ADH4 ADORA2B ADRB1 ADSS2 AGMAT AGPAT3 AGTR1 AHCYL2 AKR1C4 AKT2 AKT3 ALAS2 ALDH1B1 ALDH2 ALDH3B2 ALDH7A1 ALDOB ALG11 ALOX15 ALPG AMACR AMPH AMY1C ANAPC11 AP2M1 APAF1 APBB1 APC AQP2 AR ARAF ARHGEF2 ARRB1 ARSA ATF4 ATG4B ATP1A3 ATP1A4 ATP5F1A ATP5F1C ATP6V0A1 AXIN2 B3GALT5 B3GAT3 B4GALT1 BAD BAX BCAS2 BCL10 BCL2L1 BLNK BLVRA BMP6 BRAF BTK C1GALT1C1 C1QA C1QC CA12 CACNA1A CACNA1B CALM1 CALML3 CARD6 CARS2 CASP10 CASP3 CASP8 CBS CCL28 CCL4 CD1A CD2 CD38 CD4 CD47 CD80 CDA CDH1 CES5A CHST13 CLOCK CMAS CNOT1 CPE CREBBP CS CSAD CUL4A CYP2C18 DERA DHCR24 DHDH DHFR DPYD ELK1 ENPP6 EPX ETS2 FAS FDPS FUCA2 FUT1 G6PC1 GCK GCLM GNS GOSR1 GTF2B HEXA HMGB1 IARS2 IMPA2 JMJD7-PLA2G4B LIG4 MCM2 MLH3 MRE11 OXA1L PGAP1 POLR1D RPL10A
Column: cas0105-0537-sd5.xls-Table_S2-A-Unnamed_4
Caption: Gene sets of the KEGG pathway, STAT3, NF-κB and PI3K/Akt

Genes (153): ABCA2 ACAA1 ACADM ACADS ACAT1 ACAT2 ACOT12 ACOT7 ACOX2 ACP3 ACSL5 ACTN2 ACTN3 ACVRL1 ADCY2 ADCY3 ADCY5 ADCY7 ADH1C ADH5 ADORA3 ADRB2 ADSS1 AGA AGPAT4 AGTR2 AKR1D1 AKT3 ALDH18A1 ALDH2 ALDH3A2 ALDH9A1 ALDOC ALG12 ALOX15B AMD1 AMT AMY2A ANAPC13 AOC2 AP2S1 APAF1 APC APC2 APH1A AQP3 ARAF ARF1 ARF6 ARHGDIA ARHGEF12 ARHGEF6 ARNT ARPC1A ARRB2 ASAH1 ATG4C ATP1A4 ATP1B1 ATP2A2 ATP5F1B ATP5F1D ATP6V0A2 B4GALT2 B4GALT7 BAAT BAD BAX BCL2 BID BLNK BLVRB BMP2 BMP7 BRAF BTK BTRC BUD31 C1QA C1QB C5 CA13 CAB39 CACNA1A CACNA1C CALM2 CALML5 CARD11 CARD8 CASP8 CASP9 CBL CCL3 CCL4L1 CCR10 CD1B CD22 CD244 CD74 CD86 CDK4 CHAD CMPK1 CNOT10 CRH CRY1 CSF2 CTBP1 CTCFL CTH CTNNB1 CUL4B CYB5R1 CYP2A13 CYP2C19 DARS1 DHCR7 DHFR DLAT DPYS ENPP1 ETV6 FAS FASLG FBP1 FCER1A FCGR1A FTCD FUT2 G6PC2 GAD1 GALNT1 GBA1 GGCT GGPS1 GLYCTK GOSR2 GTF2E1 GUSB HES1 HEXB INPP1 JMJD7-PLA2G4B LARS1 MCM3 MSH2 MUS81 PAPSS1 PIGA PLA2G10 POLR1E RPL10L SEC11A
Column: cas0105-0537-sd5.xls-Table_S2-A-Unnamed_5
Caption: Gene sets of the KEGG pathway, STAT3, NF-κB and PI3K/Akt

Genes (158): ABCA3 ACADS ACADSB ACAT2 ACMSD ACOT8 ACOX1 ACOX3 ACP4 ACSL6 ACSM1 ACSS1 ACTN3 ACTN4 ADCY3 ADCY4 ADCY6 ADCY8 ADH4 ADH6 ADRA1A ADRB3 AGXT ALDH1B1 ALDH3A1 ALDH7A1 ALG13 ALOX5 AMH AMY2B ANAPC2 ANPEP AOC2 AOC3 AP1B1 APAF1 APC2 APIP APOE APPL1 AQP4 ARAF ARHGDIB ARNT2 ARPC1A ARPC1B ASAH2 ATF2 ATF4 ATG4D ATM ATP1B1 ATP1B2 ATP5F1C ATP5F1E ATP6AP1 ATP6V0A4 B3GNT2 B4GALT3 BAD BBC3 BCL2L1 BMP4 BMP8A BRAF BTK C1QB C1QC C6 CA14 CAB39L CACNA1B CACNA1C CACNA1D CACYBP CALM1 CALM3 CALML6 CARD9 CASP3 CBL CBLB CCDC12 CCL4 CCL4L2 CCR9 CD19 CD1C CD226 CD247 CD8A CDC42 CDKN1A CGA CH25H CHPF CHUK CMPK2 CNOT2 COL11A1 COMT COX10 CRHR1 CRY2 CTBP2 CYB5R3 CYP2A6 CYP2C8 DARS2 DDB1 DLD EBP ECHS1 ENPP1 ENPP3 ETV7 EXT1 FAS FASLG FBP1 FBP2 FCER1A FCER1G FCGR2A FPGS FUT9 GAA GAD2 GALNT10 GART GGT1 GLB1 GPAT4 GRHPR GTF2E2 GZMB HEXA HHEX HMGCR HRAS INPP4A LARS2 LIG1 LPCAT1 MCM4 MIOX MRE11 MSH3 NBN PAPSS2 PIGB PLA2G12A POLR2A POMP RPL11 SEC11C SEC22B SLC33A1
Column: cas0105-0537-sd5.xls-Table_S2-A-Unnamed_6
Caption: Gene sets of the KEGG pathway, STAT3, NF-κB and PI3K/Akt

Genes (161): ABCA4 ACADSB ACADVL ACOX1 ACOX3 ACSL1 ACSM2A ACSS1 ACSS2 ACTN4 ADCY4 ADCY5 ADCY7 ADCY9 ADH5 ADH7 ADIPOQ ADRA1B AFMID AGXT2 AKT1 ALDH1B1 ALDH2 ALDH3A2 ALDH9A1 ALG14 AMHR2 ANAPC4 AOC3 AP1G1 APP APPL1 ARAF AREG ARHGAP5 ARHGDIA ARPC1B ARPC2 ASAH2B ATF4 ATG5 ATP1B2 ATP1B3 ATP2A2 ATP5F1A ATP5F1D ATP5PB ATP6V0A1 ATP6V0B AXIN1 B3GNT3 B4GALT4 BAD BCL2L1 BHMT BID BIRC2 BMP8B BRAF C1QC C1R C7 CA2 CACNA1D CACNA1E CALM1 CALM2 CALML3 CAMK2A CARD11 CASP1 CASP8 CASP9 CBLB CBLC CBR1 CCL5 CCNA1 CCND1 CD1D CD274 CD28 CD3D CD48 CD8B CDC40 CDIPT CDK5 CDKN2A CHPF2 CMA1 CNOT3 COL11A2 COX15 CSNK1D CTLA4 CTNNB1 CTPS1 CXCL10 CYP11A1 CYP27A1 CYP2A7 CYP2C9 DDB2 DDC DDIT4 DLL1 DLST EARS2 EHHADH ENPP1 ENPP3 EXT2 FASLG FBP2 FCER1G FCGR2C FDFT1 FMN2 FPGT G6PD GAD1 GALE GALNT11 GBGT1 GCH1 GGT1 GGT5 GNA11 GNAS GRK2 GTF2F1 HAO1 HEXA HEXB HLA-A HLA-DMA HMGCS1 HNF1A INPP4B KRAS LIG3 LPCAT2 MCM5 MSH6 MTFMT NADK NHEJ1 PDHA1 PIGC PLA2G12B POLD1 POLR2B PSMA1 RPE RPL12 SEC61A1 SNAP23 ST3GAL1 SULT1A1 UGDH
Column: cas0105-0537-sd5.xls-Table_S2-A-Unnamed_7
Caption: Gene sets of the KEGG pathway, STAT3, NF-κB and PI3K/Akt

Genes (165): ABCA5 ACAT1 ACOX2 ACSL3 ACSM3 ACSS2 ACYP1 ADCY5 ADCY6 ADCY8 ADH6 ADIPOR1 ADORA2A ADRA1D AKR1A1 AKR1C1 AKT2 ALDH1A1 ALDH1A3 ALDH1B1 ALDH2 ALDH3A2 ALDH3B1 ALDH4A1 ALG2 ANAPC5 AOC2 AP1M1 APC AR ARHGDIB ARPC2 ARPC3 ATF6 ATG7 ATP1B3 ATP1B4 ATP5F1B ATP5F1E ATP5MC1 ATP6V0A2 ATP6V0C AXIN1 AXIN2 B3GNT4 B4GALT6 BAAT BAD BAIAP2 BAX BCAR1 BCL2 BCR BDNF BHMT BIRC3 BMP2 BRAF BTRC C1R C1S C8A CA3 CACNA1C CACNA1F CACNA1G CALM2 CALM3 CALML5 CAMK2B CASP1 CASP3 CASP5 CASP9 CBLC CBR3 CBS CCND1 CD14 CD19 CD1E CD276 CD3E CD40 CDC42 CDC5L CDH1 CDS1 CFL1 CHP2 CHST1 CHST11 CHUK CIITA CNOT4 COL1A1 CP CPA3 CSNK1E CTPS2 CYLD CYP11B1 CYP2E1 CYP39A1 CYP3A4 DAPK1 DLL3 DVL1 EIF4B ENPP3 EPRS1 ERCC1 EXTL1 FAS FCGR3A FCSK FH FPGT FYN GAD2 GALK1 GALNT12 GGH GGT5 GGT6 GLA GNA12 GNAT3 GOT1 GPI GRB2 GRK3 GTF2F2 GZMB HADHA HAO2 HEXB HGSNAT HLA-B HLA-DMB HMGCS2 HNF1B HSD17B7 INPP5A LEF1 LPCAT4 MCM6 MTHFD1 NADSYN1 PANK1 PCNA PDHA2 PIGF PLA2G1B POLD2 POLL POLR2C PSMA2 RPL13 SEC61A2 SNAP25 ST3GAL2 SULT1A2 UGDH UGT1A1
Column: cas0105-0537-sd5.xls-Table_S2-A-Unnamed_8
Caption: Gene sets of the KEGG pathway, STAT3, NF-κB and PI3K/Akt

Genes (168): ABCA6 ACAT2 ACOX3 ACSL4 ACSM4 ACSS3 ACYP2 ADCY6 ADCY7 ADCY9 ADH7 ADIPOR2 ADORA2B ADRA2A AGAP1 AKR1B1 AKR1C2 AKT3 ALDH1A2 ALDH2 ALDH3A1 ALDH3A2 ALDH3B2 ALDH4A1 ALDH5A1 ALG3 ANAPC7 AOC3 AP1M2 APC2 ARAF ARPC3 ARPC4 ATP1B4 ATP2A1 ATP5F1C ATP5MC2 ATP5PB ATP6V0A4 ATP6V0D1 AVP AXIN2 B3GNT5 BAD BAX BCL2 BECN1 BMP4 BMP7 BRAF BRCA2 C1S C2 C8B CA4 CACNA1D CACNA1S CALM1 CALM3 CALML3 CALML6 CAMK2D CASP3 CASP8 CASP9 CAV1 CBS CCND2 CD2 CD22 CD247 CD28 CD4 CD40 CD40LG CD99 CDC42 CDIPT CDK4 CDO1 CDS2 CEBPA CERK CFL2 CHERP CHP2 CHST12 CHST2 CNOT6 COL1A2 CPOX CREB1 CREBBP CSNK1A1 CTSA CXCL10 CYP11B2 CYP2B6 CYP2J2 CYP3A43 CYP46A1 DAPK2 DCK DLL4 DVL2 EIF4E ELOVL2 ERCC2 EXTL2 FARS2 FASLG FCGR3B FCSK FLAD1 FXYD2 G6PC1 GAB2 GALE GALK2 GALNT13 GCK GGT6 GGT7 GNA13 GNB1 GOT2 GTF2H1 GZMB H6PD HEXA HLA-A HLA-C HLA-DOA HNF4A HPSE HRAS HYI IDH1 IDI1 INPP5B KRAS LIPA MAN2B1 MAP2K1 MBD4 MCM7 MTHFD1L NAMPT NPAS2 PAFAH1B1 PANK2 PDHB PIGG PLA2G2A PMS2 POLD3 POLM POLR2D PSMA3 PTS RPL13A SEC61B SNAP29 ST3GAL5 SULT1A3 TKFC UGP2 UGT1A10
Column: cas0105-0537-sd5.xls-Table_S2-A-Unnamed_9
Caption: Gene sets of the KEGG pathway, STAT3, NF-κB and PI3K/Akt

Genes (170): ABCA7 ACOX1 ACSL1 ACSL5 ACSM5 ADCY7 ADCY8 ADRA1A ADRA2B ADRB1 AGAP2 AGRP AKR1A1 AKR1B1 AKR1C3 AKT1 ALDH1B1 ALDH3A2 ALDH3B1 ALDH7A1 ALG5 AMOTL1 ANAPC1 AP1S1 ARAF ARHGAP5 ARNT ARPC4 ARPC5 ASIP ASL ATF4 ATM ATP2A2 ATP5F1D ATP5MC1 ATP5MC3 ATP6V0B ATP6V0D2 AVPR2 AWAT2 B4GALT1 BAD BCL2 BCL2L1 BECN2 BIRC2 BMP5 BMPR1A BRAF BTC C2 C3 C8G CA2 CA5A CACNA1A CACNA1F CACNA2D1 CALM2 CALML3 CALML5 CAMK2A CAMK2G CASP9 CBL CCL11 CCND1 CCND3 CD22 CD28 CD34 CD40 CD72 CD80 CDC42 CDH1 CDK6 CDS1 CHDH CHST13 CHST4 CHUK CNDP1 CNOT6L COL2A1 CRK CRNKL1 CSF2 CSNK1A1L CTH CTSB CTSG CYP17A1 CYP2C18 CYP3A4 CYP3A5 CYP7A1 DAPK3 DCTD DDX3X DEGS1 DGKA DTX1 DVL3 EARS2 EIF4E1B ELOVL5 ERCC3 EXTL3 FARSA FOS FXYD4 G6PC2 GALK1 GALNT14 GALT GGT7 GMDS GNAI1 GNB3 GPX1 GRB2 GRK2 GTF2H2 GZMB HEMK1 HEXB HK1 HLA-A HLA-B HLA-DMA HLA-DOB HNF4G HPD HPSE2 HSPB1 IDH2 IDI2 INPP5E LSS MAN2B2 MAP2K2 MDH1 MPG MTHFD2 MTMR1 NMNAT1 NR1D1 PAFAH1B2 PANK3 PCNA PIGH PLA2G2C POLD1 POLD4 POLR2E PRKDC PSMA4 QDPR RIGI RPL14 SEC61G SNAP47 ST6GALNAC3 SULT1A4 UGT1A1 UGT1A3 VARS1 YOD1
Column: cas0105-0537-sd5.xls-Table_S2-A-Unnamed_10
Caption: Gene sets of the KEGG pathway, STAT3, NF-κB and PI3K/Akt

Genes (173): ABCA8 ACOX3 ACSL3 ACSL6 ADCY8 ADCY9 ADRA1B ADRA2C AKR1B10 AKR1C4 AKT1 AKT2 ALDH1A3 ALDH1B1 ALDH2 ALDH3B2 ALDH7A1 ALDH9A1 ALG6 ANAPC10 AP1S2 AP2A1 ARHGEF1 ARNT2 ARPC5 ARPC5L ASH1L ASNS ATP2A3 ATP5F1E ATP5MC2 ATP5PD ATP6V0C ATP6V0E1 ATR B4GALT2 BAD BAX BCO1 BDNF BID BIRC3 BMP6 BMPR1B C3 C3AR1 C9 CA4 CA5B CACNA1B CACNA1C CACNA1S CACNA2D2 CALM1 CALM3 CALML5 CALML6 CAMK2A CAMK2B CASP9 CAT CBLB CCL13 CCNB1 CCND1 CCNE1 CD28 CD33 CD3D CD4 CD40LG CD79A CD86 CDH5 CDK1 CDKN1A CDKN2A CDS2 CHP2 CHST14 CHST6 CISH CNOT7 COL3A1 CREB1 CREBBP CRKL CSNK1D CTH CTNNBL1 CTSL CYP19A1 CYP2C19 CYP3A43 CYP3A7 CYP7B1 DDX3Y DEGS2 DGKB DHODH DNMT1 DPYD DTX2 E2F1 EIF4E2 EIF4EBP1 ELOVL6 ENPEP EPRS1 ERCC4 FARSB FAS FZD1 GAA GABARAP GALK2 GALNT2 GANC GLCE GMPPA GNAI2 GNG13 GPX2 GRK3 GTF2H3 HK2 HLA-A HLA-B HLA-C HLA-DMA HLA-DMB HLA-DPA1 HRAS HS3ST3A1 HSD11B1 IAPP IDH3A IFNA1 IL4I1 INPP5J JMJD7-PLA2G4B LCMT1 MAN2C1 MAP2K1 MAPK1 MDH2 MTHFD2L MTMR2 MUTYH MVD NAGA NMNAT2 NSDHL PAFAH1B3 PANK4 PER1 PFKL PIGK PLA2G2D POLA1 POLD2 POLR2F PSMA5 RAD50 RPL15 SEC62 SPR ST6GALNAC4 STX10 SULT1E1 UGT1A10 UGT1A4 VARS2
Column: cas0105-0537-sd5.xls-Table_S2-A-Unnamed_11
Caption: Gene sets of the KEGG pathway, STAT3, NF-κB and PI3K/Akt

Genes (172): ABCA9 ACSL1 ACSL4 ADCY9 ADIPOQ ADK ADORA2A ADRA1D ADRB1 AKT1 AKT2 AKT3 ALDH1A3 ALDH1B1 ALDH2 ALDH3A2 ALDH9A1 ALG8 AMD1 AMDHD1 ANAPC11 AOC2 AOX1 AP1S3 AP2A2 ARHGEF12 ARPC5L ASH1L ASPA ATP5F1A ATP5MC3 ATP5PB ATP5PF ATP6V0D1 ATP6V0E2 AXIN1 B4GALT3 BCAR1 BCL2 BIRC2 BIRC6 BMP7 BMPR2 BRAF BUB1 C4A CA6 CACNA1C CACNA1D CACNA2D1 CACNA2D3 CALM2 CALML3 CALML6 CAMK2A CAMK2B CAMK2D CASK CBLC CCL2 CCL5 CCNB2 CCND1 CCND2 CCNE1 CCNE2 CCS CD14 CD34 CD3E CD40 CD79A CD79B CDC42 CDKN2A CHAT CHST15 CHUK CLCF1 CLDN1 CNOT8 COL4A1 CREB3 CSNK1D CSNK1E CSNK2A1 CTSS CUL2 CWC15 CXCL12 CYP1A1 CYP2C8 CYP3A5 CYP8B1 DAO DGKD DNMT3A DPYD DPYS DTX3 E2F1 E2F2 EIF4EBP1 ENPP7 ERCC5 FADS1 FASLG FECH FLT3 FUT8 FXYD2 FZD10 GABARAPL1 GALNT3 GALT GANC GCK GMPPB GNAI3 GNG3 GPX3 GTF2H4 HK3 HLA-B HLA-C HLA-DMA HLA-DMB HLA-DOA HLA-DPB1 HS2ST1 HS3ST3B1 HSD11B2 IDH3B IFNA10 IL13 INPP5K INS KDR LCMT2 LNPEP MANBA MAOA MAPK1 MAPK3 MSMO1 MTHFD1 MTHFR MTMR6 MVK NEIL1 NMNAT3 PAFAH2 PER2 PFKM PIGL PLA2G2E POLA2 POLD3 POLR2G PPCDC PSMA6 RAD51 RIGI RPL17 SEC63 ST3GAL1 ST6GALNAC5 STX11 SULT2B1 UGT1A3 UGT1A5 XRCC4
Column: cas0105-0537-sd5.xls-Table_S2-A-Unnamed_12
Caption: Gene sets of the KEGG pathway, STAT3, NF-κB and PI3K/Akt

Genes (170): ABCB1 ACSL3 ACSL5 ADORA2B ADRB1 ADRB2 ADSL AKT2 AKT3 ALDH2 ALDH3A1 ALDH3A2 ALDH6A1 ALDH7A1 ALG9 ANAPC1 ANAPC13 ANGPTL4 AOC3 AOX1 AP2B1 AP3B1 ARG1 ARHGEF4 ASAP1 ASPA ASS1 ATP5F1B ATP5MC1 ATP5PD ATP5PO ATP6V0D2 ATP6V1A AXIN2 B4GALT4 BBOX1 BCL2 BIRC3 BIRC5 BMP8A BRCA1 BUB1B C4B CA7 CACNA1D CACNA1F CACNA2D2 CACNA2D4 CALM1 CALM3 CALML5 CAMK2A CAMK2B CAMK2D CAMK2G CCL1 CCL5 CCNB3 CCND1 CCND3 CCNE2 CD36 CD3G CD40LG CD81 CD8A CDC42 CDH1 CDK2 CDK4 CHKA CHST3 CLDN10 CNTF COL4A2 CREB3L1 CSNK1G1 CSNK2A2 CTSK CXCR4 CYP1A2 CYP1B1 CYP2C9 CYP3A7 DCP1A DDX23 DGKE DHX58 DLD DNMT3B DPYS DRD1 DTX3L E2F1 E2F2 E2F3 ECHS1 EGLN1 EGR1 ERCC6 FADS2 FCER1G FTH1 FZD2 GABARAPL2 GAL3ST1 GALNT4 GBA3 GCK GLA GLS GNAO1 GPX4 GRB2 GRM4 GTF2I HARS1 HK1 HLA-A HLA-C HLA-DMA HLA-DMB HLA-DOA HLA-DOB HLA-DQA1 HS3ST1 HSD17B4 HYAL1 IDH3G IFNA13 IGF1 IKBKB IL3 INPPL1 KRAS MAFA MAOB MAPK3 MAS1 MTHFD1L MTHFS MTMR7 MYC NEIL2 NEU1 NNMT PDSS1 PER3 PFKP PIGM PLA2G10 PLA2G2F POLD1 POLD4 POLR2H PPCS PSMA7 RAD51C RPL18 SC5D SPCS1 ST3GAL1 ST3GAL2 ST6GALNAC6 STX12 SUOX UGT1A4 UGT1A6 VEGFD XRCC5
Column: cas0105-0537-sd5.xls-Table_S2-A-Unnamed_13
Caption: Gene sets of the KEGG pathway, STAT3, NF-κB and PI3K/Akt

Genes (170): ABCB10 ACSL4 ACSL6 ADRA1A ADRB2 ADRB3 ADSS2 AKT3 ALDH3A1 ALDH3A2 ALDH3B1 ALDH7A1 ALDH9A1 ANAPC10 ANAPC2 AOX1 AP2M1 AP3B2 APOA1 ARG2 ARHGEF6 ASAP2 ASMT ATP2A2 ATP5F1C ATP5MC2 ATP5ME ATP6V0E1 ATP6V1B1 B4GALT1 BAD BIRC2 BMP8B BRAF BTRC BUB3 C4BPA C5 CA8 CACNA1E CACNA1S CACNA2D3 CACNB1 CAD CALM2 CALML3 CALML6 CAMK2B CAMK2D CAMK2G CAMKK1 CAPN1 CCL11 CCL7 CCND1 CD37 CD4 CD55 CD58 CD8B CDH1 CDK2 CDK4 CDK6 CER1 CHKB CHP2 CHST7 CLCA1 CLDN11 CNDP1 CNTFR COL4A4 CREB3L2 CSNK1G2 CSNK2B CTNNA1 CXCL10 CYP21A2 CYP26A1 CYP2A13 CYP2E1 DCC DCP1B DDX42 DGKG DLST DMGDH DNMT3L DRD2 DTX4 DTYMK E2F2 E2F3 EGF EGLN2 EHHADH ELK1 ERCC8 FADD FCGR3A FTMT FUT1 FZD3 GALC GALNT5 GBE1 GFPT1 GLB1 GLS2 GMPS GNAQ GPX5 GTF2IRD1 HADHA HARS2 HIF1A HK2 HLA-B HLA-DMA HLA-DMB HLA-DOA HLA-DOB HLA-DPA1 HLA-DQA2 HRAS HS3ST2 HSD3B7 HYAL2 IFNA1 IFNA14 IL4 INS IPMK ITPR3 JMJD7-PLA2G4B MAP2K1 MARS2 MIF MME MNX1 MT-ATP6 MTHFD2 MTR NCOA4 NEIL3 NEU2 NNT NOTCH1 PDSS2 PGD PHPT1 PIGN PLA2G12A PLA2G3 POLD2 POLR2I PSMA8 RAD51B RFC1 RPL18A SOAT1 SPCS2 ST3GAL2 ST8SIA1 STX16 UGT1A5 UGT1A7 UPB1 XRCC6
Column: cas0105-0537-sd5.xls-Table_S2-A-Unnamed_14
Caption: Gene sets of the KEGG pathway, STAT3, NF-κB and PI3K/Akt

Genes (166): ABCB11 ACSL5 ADRA1B ADRB3 ADSS1 AGPS AGTR1 ALDH3A2 ALDH3B2 ALDH5A1 ALDH9A1 ANAPC11 ANAPC4 AP2S1 AP3D1 APOA2 ARHGEF7 ARRB1 ASAP3 ASL ATP5F1D ATP5MC3 ATP5PF ATP6V0E2 ATP6V1B2 AWAT2 B4GALT2 BAX BIRC3 BMPR1A C4BPB C6 CA9 CACNA1C CACNA1F CACNA2D1 CACNA2D4 CACNB2 CALM1 CALM3 CALML5 CAMK2D CAMK2G CAMKK2 CAPN2 CASP3 CAT CBL CCL13 CCL8 CCNA1 CCND2 CD38 CD40LG CD6 CD80 CDK6 CDKN1A CDKN2A CGN CHD8 CHP2 CHPT1 CHSY1 CIITA CLCA2 CLDN1 CLDN14 COL4A6 COMT CPS1 CREB3L3 CREBBP CSNK1G3 CTNNA1 CTNNA2 CXCL11 CYCS CYP26B1 CYP2A6 CYP2J2 CYP3A4 DCP2 DDC DDX46 DGKH DOT1L DPYSL2 DUT DVL1 E2F3 EGF EGFR EGLN3 ENOPH1 FCGR3B FUT2 FYN FZD4 GAD1 GALNT6 GAMT GBA1 GCK GFPT2 GLUD1 GNAS GPX6 GTF2H1 GUSB HK1 HK3 HLA-C HLA-DMB HLA-DOA HLA-DOB HLA-DPA1 HLA-DPB1 HLA-DQB1 HS3ST3A1 HSD17B12 HYAL3 IARS1 IFIH1 IFNA10 IFNA16 IGF1 IKBKB IL5 INSR IPPK KCNB1 MAP2K2 MAT1A MT-ATP8 MTHFD2L NEU3 NEUROD1 NLN NOTCH2 NRAS NT5C NTHL1 PGLS PIGO PLA2G10 PLA2G12B PLA2G4A PMVK POLD3 POLR2J PSMB1 RAD51D RFC2 RFK RPL19 SCP2 SHMT1 SOAT2 SPCS3 ST3GAL3 ST8SIA5 STX17 UGT1A6 UGT1A8 VNN1
Column: cas0105-0537-sd5.xls-Table_S2-A-Unnamed_15
Caption: Gene sets of the KEGG pathway, STAT3, NF-κB and PI3K/Akt

Genes (164): ABCB4 ACSL6 ADRA1D AGTR1 AGTR2 AGXT AK1 ALDH3B1 ALDH7A1 ANAPC13 ANAPC5 AOX1 AP3M1 APOA5 ARAP1 ARPC1A ARRB2 ASS1 ATP5F1E ATP5MF ATP5PD ATP6V1A ATP6V1C1 B4GALT3 BCL2 BMPR1B BRAF C5 C7 CACNA1D CACNA1G CACNA2D2 CACNB1 CACNB3 CALM2 CALML3 CALML6 CAMK2G CASP10 CASP3 CASP9 CBLB CCL14 CCNA2 CCND1 CCND3 CD36 CD3D CD80 CD86 CD8A CDC42 CDKN1A CDKN1B CEL CHSY3 CHUK CLCA4 CLDN1 CLDN15 COL5A1 CPS1 CREB3L4 CRLF2 CRLS1 CTNNA2 CTNNA3 CTNNB1 CXCL9 CYP1A1 CYP26C1 CYP2A7 CYP2U1 CYP3A43 DAXX DBH DCLRE1C DCPS DDO DDX5 DGKI DHH DLAT DPYSL5 DVL2 ECHS1 EGF EGFR ENTPD1 EP300 ERBB2 FTCD FUT3 FYN FZD5 GAD2 GALNT7 GATM GLA GLUD2 GMDS GNAZ GOT1 GPI GPX7 GTF2H2 HCCS HK2 HLA-DMA HLA-DOA HLA-DOB HLA-DPA1 HLA-DPB1 HLA-DQA1 HLA-DRA HPRT1 HS3ST3B1 HSPA1A HYAL4 IARS2 IFNA1 IFNA13 IFNA17 IKBKG INPP5D INS IRS1 ISYNA1 KHK MAPK1 MAT2A MDH1 NEU4 NEUROG3 NOTCH3 NT5C1A NTRK1 OGG1 PAH PDE1A PECR PGM1 PGP PIGP PLA2G12A PLA2G1B PLA2G4B POLD4 POLR2J2 PSMB10 RAD52 REN RFC3 RPL21 SHMT2 SLC27A5 SQLE SRP14 STON1 STX18 TYR UGT1A7 UGT1A9 VNN2
Column: cas0105-0537-sd5.xls-Table_S2-A-Unnamed_16
Caption: Gene sets of the KEGG pathway, STAT3, NF-κB and PI3K/Akt

Genes (163): ABCB5 ADH1A AGTR1 AK2 ALDH3B2 ALDH9A1 AMACR ANAPC2 ANAPC7 AP3M2 APLNR APOC3 ARAP2 ARPC1B ATP2A1 ATP5MG ATP5PB ATP5PF ATP6V1B1 ATP6V1C2 AUH BCAR1 BCL2L1 BMPR2 C5AR1 C8A CACNA1F CACNA1H CACNA2D3 CACNB2 CACNB4 CALM3 CALML5 CAMK2A CAMK4 CAPN2 CASP3 CASP9 CBLC CCL15 CCNB1 CCND1 CCNE1 CD3E CD86 CD8B CDK4 CDKN1B CDKN2B CFL1 CHP2 CHUK CKB CLDN10 CLDN16 CNGA3 COL5A2 CR2 CREB5 CSF2 CSGALNACT1 CTH CTNNA3 CTNNB1 CTTN CXADR CXCL1 CYP1A2 CYP2A13 CYP2B6 CYP3A5 CYP4A11 DAD1 DCT DDX6 DERL1 DGKA DGKQ DHX15 DLD DVL3 E2F1 EFNA1 EGFR EHHADH ENTPD3 EPAS1 ERBB2 FADD FBXW11 FGFR3 FUT4 FZD6 GAD1 GALNT8 GCAT GJA1 GLB1 GMPPA GOT2 GRB2 GRIA1 GSR GTF2H3 GUSB HACD1 HADHA HAL HK3 HLA-DMB HLA-DOB HLA-DPA1 HLA-DPB1 HLA-DQA1 HLA-DQA2 HLA-DRB1 HMBS HS3ST5 HSPA5 ICOS IDS IFNA10 IFNA14 IFNA2 IMPDH1 IRS2 ITPK1 JMJD7-PLA2G4B JUP KARS1 MAPK1 MAPK11 MAT2B MDH1 MDH2 MPI NKX2-2 NOTCH4 NT5C1B PARP1 PAX8 PGM2 PIGQ PLA2G12B PLA2G2A PLA2G4E PLCB2 POLE POLR2J3 PRDX6 PSMB11 RAD54B RFC4 RPL22 SRP19 STX19 TAF1 THOP1 TKFC TM7SF2 TYMS UGT1A8 UGT2A1
Column: cas0105-0537-sd5.xls-Table_S2-A-Unnamed_17
Caption: Gene sets of the KEGG pathway, STAT3, NF-κB and PI3K/Akt

Genes (160): ABCB6 ADH1B ALDH7A1 ANAPC4 AP3S1 AQP7 AR ARAF ARAP3 ARPC2 ATP2A2 ATP5MC1 ATP5PO ATP6V1B2 ATP6V1D AVPR1A BAAT BCAT1 BCR BDH1 BRAF C6 C8B CACNA1I CACNA1S CACNA2D4 CACNB3 CACNG1 CALML3 CALML6 CAMK2B CASP6 CAV1 CCL16 CCNB2 CCNE2 CD3G CD8A CDC16 CDC42 CDK6 CDKN1A CDKN2A CDKN2B CFL2 CHUK CKM CLDN11 CLDN17 CNGA4 COL5A3 CPT1A CREB1 CREBBP CRK CSF2RA CSGALNACT2 CTNNB1 CXCL2 CYCS CYP1B1 CYP2A6 CYP2C18 CYP3A7 CYP4A22 DAPP1 DCTN1 DDC DDOST DGAT1 DGKB DGKZ DHX16 DIS3 E2F2 EFNA2 EGF EHMT1 ENTPD4 EP300 ETS1 EZR FGF1 FHIT FOS FUT5 FZD7 GAD2 GALNT9 GAS1 GJD2 GLDC GLO1 GLS GMPPB GPX1 GRIA2 GSS GTF2H4 GYS1 GZMB HACD2 HADHA HDC HIBCH HLA-DOA HLA-DPA1 HLA-DPB1 HLA-DQA1 HLA-DQA2 HLA-DQB1 HLA-DRB3 HMOX1 HS6ST1 IDUA IFNA13 IFNA16 IFNA21 IGLL1 IL1A IL4I1 IMPDH2 IRS4 ITPKA KDSR KIT KRAS LALBA LARS1 MAPK12 MAPK3 METTL2B MT-CO1 MTMR1 NKX6-1 NT5C2 OGDH PARP2 PCK1 PIGS PIWIL1 PLA2G1B PLA2G2C PLA2G5 POLE2 POLR2K PPARG PRKACA PRPS1 PSMB2 RAD54L RFC5 RPL22L1 SRP54 STX1A TAF10 TAT UGT1A9 UGT2A3 VEGFD
Column: cas0105-0537-sd5.xls-Table_S2-A-Unnamed_18
Caption: Gene sets of the KEGG pathway, STAT3, NF-κB and PI3K/Akt

Genes (163): ABCB7 ADH1C AK5 ALDH9A1 ANAPC5 AP3S2 ARF6 ARHGEF1 ARPC3 ATP2A3 ATP5MC2 ATP6V1C1 ATP6V1E1 AURKA AVPR1B BCAT2 BDH2 BID C7 C8G CACNA1S CACNA2D1 CACNB1 CACNB4 CACNG2 CALML5 CAMK2A CAMK2D CASP7 CAT CAV2 CCL1 CCL17 CCNB3 CCNG1 CD36 CD4 CD8B CDC20 CDK4 CDKN1A CDKN1B CHP2 CHRD CHUK CKMT1A CKS1B CLDN14 CLDN18 CNGB1 COL6A1 CPT1B CREB3 CRK CRKL CSF2RB CSNK1A1 CTNND1 CYCS CYP2A7 CYP2B6 CYP2C19 CYP4F2 CYP7A1 DAG1 DCTN2 DDC DGAT2 DGKD DHX38 DOLPP1 DSE E2F3 EDC3 EFNA3 EGFR EHMT2 ENTPD5 ERBIN FAH FCGR2B FGF10 FH FOXO3 FUT6 FYN FZD8 GALNT16 GFPT1 GLI1 GLS2 GLYCTK GNA11 GNE GRHPR GRIA1 GRIA3 GSTA1 GTF2H5 GYS2 HCST HDAC1 HEMK1 HIBCH HLA-DOB HLA-DPB1 HLA-DQA1 HLA-DQA2 HLA-DQB1 HLA-DRA HLA-DRB4 HMOX2 HRAS HS6ST2 IFNA1 IFNA14 IFNA17 IFNA4 IKBKG IL1B IMPA1 ITPA ITPKB KCNJ1 KCNJ11 KRAS LARS2 LAT LCT LDHA MAPK13 METTL6 MLST8 MLYCD MT-ATP6 MT-CO2 MTMR2 NAGLU NEU1 NR5A2 NT5C3A OGDHL PARP3 PCK2 PIGT PIWIL2 PLA2G2A PLA2G2D PLA2G6 POLE3 POLR2L PRKACB PRPS1L1 PSMB3 RET RPA1 RPL23 SCD SRP68 STX1B TAF11 UGT2A1 UGT2B10
Column: cas0105-0537-sd5.xls-Table_S2-A-Unnamed_19
Caption: Gene sets of the KEGG pathway, STAT3, NF-κB and PI3K/Akt

Genes (159): ABCB8 ADH4 AK7 ALDOA ANAPC7 AP4B1 ARFGAP1 ARHGEF11 ARPC4 ATP2B1 ATP5MC3 ATP6AP1 ATP6V1C2 ATP6V1E2 AVPR2 BCKDHA BIRC2 BTRC C8A C9 CACNA2D1 CACNA2D2 CACNB2 CACNG1 CACNG3 CALML6 CAMK2B CAMK2G CASP8 CAV3 CCL11 CCL18 CCND1 CCNG2 CD44 CD99 CDC23 CDKN2A CKMT1B CLDN15 CLDN19 COL4A1 COL6A2 COMP CPT1A CPT1C CRAT CREB3L1 CREBBP CRK CRKL CSF3 CSNK1A1L CXCL8 CYP2B6 CYP2C18 CYP2C8 CYP4F3 CYP7B1 DCC DCTN4 DGKA DGKE DHX8 DMD DPAGT1 ECHS1 EDC4 EFNA4 EGF EGFR EIF4E ELK1 ENTPD6 FGF11 FOS FUT7 FZD9 GALNT15 GCDH GFPT2 GLI2 GLUD1 GNAI1 GNAL GNMT GNPDA1 GOT1 GRB2 GRIA2 GRID2 GSTA2 HAGH HCLS1 HDAC2 HK1 HLA-A HLA-DPA1 HLA-DQA1 HLA-DQA2 HLA-DQB1 HLA-DRA HLA-DRB1 HLA-DRB5 HNMT HS6ST3 HSP90AA1 IFNA10 IFNA16 IFNA2 IFNA5 IL2RG IL6 IMPA2 KRAS LCP2 LDHA LDHAL6A LEF1 LIG1 MAFA MAPK14 MGAM MINPP1 MMAB MT-ATP8 MT-CO3 MTMR6 MTOR NAT1 NEU2 NT5E ONECUT1 PAPSS1 PARP4 PC PIGU PIWIL3 PLA2G2C PLA2G2E POLE4 POLR3A PRKACG PRPS2 PSMB4 RPA2 RPL23A RXRA SCD5 SGSH SLC25A10 SMS SRP72 STX2 TAF12 UGT2A3 UGT2B11 UST VEGFD
Column: cas0105-0537-sd5.xls-Table_S2-A-Unnamed_20
Caption: Gene sets of the KEGG pathway, STAT3, NF-κB and PI3K/Akt

Genes (158): ABCB9 ADH5 ALDOB ALLC AP4E1 ARAF ARFGAP2 ARHGEF12 ARPC5 ATP2B2 ATP5PD ATP6V0A1 ATP6V1D ATP6V1F BAX BCKDHB BDKRB1 BIRC3 BUB1 C8B CACNA2D2 CACNA2D3 CACNB3 CACNG2 CACNG4 CAMK2A CAMK2D CASP9 CCL13 CCL19 CCND1 CCND2 CD28 CD5 CD82 CDC26 CDH1 CHP2 CKMT2 CLDN16 CLDN2 COL4A2 COL6A3 COX4I1 CPT1B CREB1 CREB3L2 CREBBP CRKL CROT CSF3R CSNK1E CYP2C18 CYP2C19 CYP2C9 DCTN5 DGKB DGKG DNM1 DPM1 E2F1 EFNA5 EFTUD2 EGFR EHHADH EIF4E1B EIF4G1 ENO1 ENTPD8 EP300 EPHX2 ERBB2 FGF12 FLCN FOS FUT9 G6PC1 GALNT18 GLI1 GLI3 GLS GLUD2 GNAI2 GNPDA2 GOT2 GRB2 GRIN1 GRM1 GSTA3 GUCA1A HADH HAGHL HES1 HK2 HLA-B HLA-DPB1 HLA-DQA2 HLA-DQB1 HLA-DRA HLA-DRB1 HLA-DRB3 HRAS HSD11B1 HSP90AB1 IFNA13 IFNA17 IFNA21 IFNA6 IL10 IL7R INPP1 ITGB1 KRAS LAMC1 LCMT1 LDHAL6A LDHAL6B LYN MAOA MAPK1 MAPK3 MARS2 MIOX MNAT1 MTMR7 NAT2 NDST1 NEU3 NT5M PAPSS2 PAX4 PCK1 PCNA PDPK1 PFKL PIGV PIWIL4 PLA2G2D PLA2G2F POLR3B PPOX PRIM1 PRKX PSMB5 RBKS RPA3 RPL24 RXRB SLC38A3 SPAM1 SRM SRP9 STX3 TAF13 TECR UGT2B10 UGT2B15 XYLT1
Column: cas0105-0537-sd5.xls-Table_S2-A-Unnamed_21
Caption: Gene sets of the KEGG pathway, STAT3, NF-κB and PI3K/Akt

Genes (155): ABCC1 ADH6 ALDOC AMPD1 AP4M1 ARFGAP3 ARPC5L ATP2B3 ATP5PF ATP6V0A2 ATP6V1E1 ATP6V1G1 AVPR1A BBC3 BDKRB2 BIRC5 BRAF C8G CACNA2D3 CACNA2D4 CACNB4 CACNG3 CACNG5 CALM1 CAMK2B CAMK2G CCL14 CCL2 CCND2 CCND3 CD40 CD55 CDC27 CDH15 CDK1 CFLAR CHUK CLDN17 CLDN20 COL4A4 COL6A6 COX4I2 CPS1 CPT1C CREB3 CREB3L3 CSH1 CSNK2A1 CTBP1 CUL1 CYP2C19 CYP2C8 CYP2D6 DAO DBT DCTN6 DGKD DGKH DNM1L DPM2 E2F2 EFNB1 EGF EIF4A3 EIF4E2 EIF4G2 ENO2 ERBB2 FGF13 FOXO3 G6PC2 GAB1 GAD1 GALNTL5 GCDH GCNT2 GGT1 GLI2 GLS2 GLUL GNAI3 GNAQ GNPNAT1 GRIN2A GRM5 GSK3B GSTA4 GSTZ1 GUCA1B HADHA HES5 HK3 HLA-C HLA-DQA1 HLA-DQB1 HLA-DRA HLA-DRB1 HLA-DRB3 HLA-DRB4 HSD11B2 HSP90B1 IFNA14 IFNA2 IFNA4 IFNA7 IL13 INPP4A ITPA JAK3 KRAS KRT18 LCMT2 LDHA LDHAL6B LDHB MAOB MAP2K1 MAPK10 MAPK3 MAPKAPK2 MTFMT NDST2 NEU4 NUDT12 OCRL PAX6 PCK2 PCNA PFKFB1 PFKM PGF PIGW PLA2G2E PLA2G3 POLB POLR3C PRIM2 PSMB6 RPA4 RPE RPL26 RXRG SCLY SCNN1A SLC4A4 SOS1 STX4 TAF1L TK1 UGT1A1 UGT2B11 UGT2B17 UPB1 XYLT2 YOD1
Column: cas0105-0537-sd5.xls-Table_S2-A-Unnamed_22
Caption: Gene sets of the KEGG pathway, STAT3, NF-κB and PI3K/Akt

Paper: PMC4317839 (part 1 of 5)
